Source: Rummagene, which extracts columns of genes from supplementary tables. Genes are given as human symbols even where the study used another organism, and not in the table's order.

Genes (33): IRF9 TLR2 TICAM1 TLR7 TICAM2 FASLG MYD88 TLR3 IFITM3 IDO1 IFITM1 CASP3 IL1RN CXCL2 CASP1 PTGS2 TNF CXCL8 CD163 IFNA1 TLR8 IL1RAP NOD1 MCL1 FAS IRF3 IL10 IRF1 JAK2 IL18 CCL3 TLR4 IRF2
Column: srep21812.nxml--Gene
Caption: (PRRs), chemokines, and pro- and anti-inflammatory cytokines before and after infection are listed in **Table 2**  Relative expression levels of immune gene mRNA transcripts in porcine leukocytes before IAV challenge and at 24 h, 72 h, and 14d piRel. expr. levelCASP1CASP3CCL2*CCL3CD163CXCL2CXCL10*DDX58*FASFASLGIDO1IFITM1IFITM3IFNA1IL8IL10IL18IL1RAPIL1RNIRF1IRF2IRF3IRF9IFIH1*JAK2MCL1MX1*MYD88NOD1OASL*PTGS2STAT1*TICAM1TICAM2TLR2TLR3TLR4TLR7TLR8TNF

Paper: PMC4759598
